Gene lists read by software from the paper's tables and supplementary files (Rummagene). Names were converted to human gene symbols, whatever the organism studied; row order is not kept.

Genes (10): SOX9 POU5F1 BMPR1B NT5E THY1 NCAM1 CD44 RUNX2 BMPR1A PAX2
Column: pone.0064923.pdf-0-Genes

Paper: PMC3676442
